Source: Rummagene, which extracts columns of genes from supplementary tables. Genes are given as human symbols even where the study used another organism, and not in the table's order.

Genes (20): F11 C8A CHL1 PROS1 TTR PROC ITIH1 MT-ND1 LCAT IL1R1 PF4 C1S C8B SELE PRG4 BCHE APP TREH FCN2 SAA4
Column: 41467_2025_63006_MOESM1_ESM.pdf-8-APOC

Genes (20): CALR HPD CDH2 DPP4 TNC GOT1 DSC2 CTSS CR2 BST1 GPT MRC1 CD44 IL6ST CDH6 ACY1 OCA2 PAM FAH PLTP
Column: 41467_2025_63006_MOESM1_ESM.pdf-10-PRKC

Genes (20): C7 CFP AXL SHBG C4A F5 CDH5 SELL APOF DBH SPP2 ACE PRCP CDH1 HP FBN1 APCS RBP4 CD5L C4B
Column: 41467_2025_63006_MOESM1_ESM.pdf-12-CTSF

Paper: PMC12365141
